Paper: PMC8917807 (part 1 of 2)
Source: Rummagene, which extracts columns of genes from supplementary tables. Genes are given as human symbols even where the study used another organism, and not in the table's order.

Column: LSA-2022-01397_TableS6.xlsx-Subunits_Co-Expression-subunits
Genes (1281): PSMD6, EXOSC2, PRKAR2B, MRPL40, MRPL17, MRPL23, ACSL4, ACTL6B, KSR1, UPF1, LSM11, SNRNP40, MCM3AP, RPS27A, YWHAB, HNRNPM, MAP3K3, PPP2CA, RPL34, HSPB1, ATP5F1D, SH3KBP1, ATP6V1G2, EIF3L, TRAF2, RPL18, CXXC1, POLE, USE1, LSM2, CCNB1, PHF1, DDX23, ERCC2, PFDN5, PAK6, SSRP1, ACTR1A, MRPS25, SDE2, RPL6, DLAT, MRPL44, ARHGAP17, ATP6V1C1, EIF6, RBM39, BOLA2, RPRD2, TUBB4A, ARID4A, RPS10, FAU, CDK1, DDX39A, EXOC6B, POTEE, SMARCD2, ASF1A, SEC11C, RPL18A, APC, DEK, EP300, GNAO1, MBD2, SPCS3, HDGFL3, WDR47, POLR1C, GRPEL1, H1-1, VPS16, MFAP1, ATF7IP, CHD4, PFDN2, AP3B1, SF3A3, EIF4A3, HNRNPF, CNOT3, MRPL41, TFDP1, HNRNPA2B1, CNOT4, TUBG2, NUP133, BANF1, SKIC8, EIF4G3, WDR12, CDC16, SMARCC2, ERGIC3, MRPL11, RAB13, SKP1, HNRNPUL1, SRP68, TMED4, GID8, SNRPB2, HNRNPH1, HNRNPR, HMGB2, MCRS1, ELP5, COPZ2, MRPL16, KMT2E, MRPL47, PPP6R2, YWHAH, DCAF5, SEC24B, MED20, USP7, MRPS15, ACTB, CBX6, GLG1, ACTR5, RPL37A, ING1, PSMC6, MRPL43, GTF2B, SAFB2, UQCRFS1, JUP, TIMM44, RACK1, COPG2, SLC27A1, VPS18, CCNA2, SNU13, TAF7, MRPS23, SNX6, INTS12, RPL9, TUBB2A, RBBP7, MFHAS1, CLP1, RPL11, TAF12, DDX21, SMARCD3, SMARCC1, ACTC1, CCT7, BCKDK, PSMA6, PDHB, HNRNPK, GEMIN2, CNN3, RPL29, URI1, MSI2, INTS1, TMED9, MSI1, CHMP4B, EEF1A2, TRAPPC5, KMT2B, EXOSC1, CNOT9, GRPEL2, HDAC2, KAT8, HSPA13, GNL3, SF3B2, SLTM, ARF1, DYNLL1, ATP6V0D1, NCOR1, CCT3, MRPL1, ZMYM3, INTS2, ARF4, PARP1, TBL1X, LAMC1, MED27, POM121, LAMB1, CALR, PIGK, ATP5F1C, RINT1, PSMD11, CLU, COX6B1, SUMO1, BNIP1, PPP2R1A, COPS5, AP3D1, RPL38, AP2B1, ELP4, CNOT1, CDC23, RAD21, TCEA1, ARPC1B, MAGEE1, NCBP1, ATP5F1A, ANAPC2, PPP4C, SLIT2, MPP3, TRAPPC6B, ISY1, STX4, GPATCH1, PSMD5, COX7C, RPL8, ATP5PB, RPS11, NUP153, PSMB5, SF3A1, AUH, CALM1, MED8, HDAC1, RFC1, HMG20B, ATP6V1H, NUP160, PSIP1, POLR3B, VPS29, DYNC2H1, SMC5, TLE3, GEMIN5, RPL22L1, ANKRD28, CCT5, MYSM1, PSMD3, EXOSC10, WDR36, RPL5, PAXIP1, YPEL5, CKB, NUP37, HSPA2, WDR82, KAT2A, MED25, PAF1, MED17, MAGED1, MAGT1, FKBP5, PSMB6, MRPL15, RRP7A, DYNC1H1, CYC1, LSM7, TUBB3, HNRNPA3, RPRD1A, MRPL54, RMND5A, LIG1, PPIH, AZI2, RBPJ, PTBP1, RPL7A, ARF5, STRAP, MAPK7, ARFGAP2, CDK8, CTDP1, PARP2, AP3M1, RPS2, ZRANB2, DPF1, TUBA1A, GNAI3, YWHAG, PRPF4, KAT7, NUP88, PPP2R5C, SNRPD2, TCP1, CDC73, PRPF8, EHMT2, POLR1D, RPS17, SMARCA4, RPA1, ARF3, GEMIN4, CCT6A, RPL35A, INTS8, FLNA, ARPC2, SEC24A, DDX17, CABIN1, CDC37, POLA1, ELP2, AP1G1, SUPT7L, NUP205, SMARCE1, AK6, TRAPPC1, MED15, HMGB1, TAF11, YY1, RPS21, CAPRIN1, JARID2, RANBP1, HNRNPAB, MRPS35, RPS15A, INTS10, MEAF6, POLR2L, RALY, TUBB2B, KDM1A, ABI1, SLC27A4, SEC31A, COPS4, CYFIP1, VCL, ATRX, THRAP3, SF3B1, CTNNB1, SMARCA1, MAPK3, RPS8, KIF11, PCID2, CHEK2, CDC40, MRPL10, HMG20A, MRPL22, HCFC1, TUBB6, RPS15, RPL15, NFRKB, NSMCE2, ACTN1, MGA, DYNC1I1, PABPC1, NOP10, POLR1E, RPL31, PRKAR1A, CDK2, EIF2S2, CCAR1, NDC1, SRP14, AP2A2, THOC3, BOP1, PI4KA, ZEB1, SAP130, PDS5A, IQGAP1, NUCLEOLIN, PPP6R1, ACSL3, SNAP25, RPS24, MCM7, STAG1, FAM32A, PDHA1, COPS3, TAF6, CCNT1, HSPA9, ELP1, SMC1A, FAM50A, INTS3, ALYREF, IKBKG, MED28, VBP1, PHF20, GSPT2, MED16, PRPF40A, COPS7B, RAD50, TERF2IP, MYBBP1A, PPIG, VPS33B, RPS20, ETF1, UTP6, NDUFS3, COPZ1, COPG1, UTP18, HIPK2, TBL1XR1, SEC24C, BAZ1B, HDGF, RBM25, RPL12, TBK1, GTF2E1, SNAP23, SIN3B, PYM1, ARID1A, ING3, RPS13, MRPL4, UQCR10, VPS11, CDK5, RARS1, NCKAP1, VAMP2, HSP90AA1, DHX15, PSMD10, ATP6V0D2, PSMD12, INO80B, PAM16, HSPA8, TAF5, TARDBP, BCAR1, ATAD3A, DYNLL2, MTA2, CCDC12, CSTF3, DNMT3B, SF3B4, ZNF217, EXOC5, RPL24, CBX4, RPL10A, OGDH, PSMA4, PRKAG1, PRKAB2, MAP2K1, PSMC1, KDM6A, SNRPD1, RBP1, TMED1, GNB1, RPS5, NUP214, CDC27, CWC27, PDP1, CDC5L, SSB, TMED7, PES1, EXOC3, CBX1, SRRM2, COX4I1, MRPS2, NELFCD, RPL4, POLR2H, SFPQ, TUBA1B, TP53BP1, RSL1D1, SETDB1, FUS, PPP6C, NOL6, G3BP1, NUP93, NUP43, RNF2, RPL19, PPA1, CSNK2B, SNX1, POLR3E, COPS7A, EPC2, EEF1D, CD2BP2, NDUFA9, THRA, RPL35, DLD, PRKAA1, U2AF1, CTBP1, OGT, RPL22, POLR2I, DDX41, PIN1, USP28, RPS29, SNRPF, HAT1, SEC11A, DDX1, EPN1, ACTN4, CSNK2A2, RB1, MED10, RPL27, NOLC1, CTNNBL1, NAT10, RPS4X, CHMP3, WDR24, MARK2, RPS12, RPS14, POLR3C, UQCRC1, FBXL20, TAF1, PIGT, MBD3, UBL5, RPA3, VCP, CNOT2, RPL26, NUP54, PPP2R5A, AP1B1, SUGP1, TOP1, NDN, CBX2, WDR77, PPP3CC, GSPT1, RCOR1, RPL13, STT3B, PPP2R1B, TBC1D24, PDK3, ZNF830, PRKAG2, CSTF2T, HSP90B1, TAF15, PPP1CA, SPCS2, EIF3C, AMOT, ZMYM2, YWHAE, TRAPPC4, HNRNPDL, MRPS10, SNRPA1, H2AC21, HSPA1A, RSL24D1, EEF1A1, PRKX, VPS41, CCNY, SEH1L, DPY30, DAXX, HDAC6, RPN1, RPS19, MCM3, CCT4, TIMM50, EIF5, RAB10, RPL36AL, SPTAN1, EXOC2, SMARCA5, SHROOM2, LSM3, EXOSC7, RBBP4, PRKAB1, KPNA2, COG8, U2AF2, CASC3, SIN3A, EIF2S1, RPRD1B, DLST, ARID4B, PSMD8, NUMB, LARS1, DNAJC19, NCAPH, SEC13, MED24, MRPS11, SEC23B, PSMD13, EPC1, MAGOH, NCOR2, RBBP5, MRPS17, ITGA6, MED14, CDK16, CDK11B, MRPL36, MT-CO2, DHTKD1, INO80, LSM8, SMC6, EXOSC6, MCM5, COPS2, SUPT16H, PDCD4, PSMB7, UBQLN1, SMC3, H4C2, MED23, GNAI1, MRPL21, NDUFB6, GLE1, PSMD7, NXF1, NDUFA6, KMT2A, STAG2, MRGBP, PFDN1, AIMP2, ATP5F1B, HNRNPL, AMN1, EXOC4, PRPF38A, RBM10, PSMD9, POLR1A, GAPDH, MRPL46, COX5B, SYF2, SNRPD3, POLD1, VPS26B, KAT5, EED, SF1, DAD1, MLLT3, C1QBP, ELP3, RPS7, MPHOSPH6, TCF4, MRPS14, STT3A, XRCC6, POLR2B, TAF9, CETN3, KPNB1, DRAP1, COX5A, ITGB4, PCGF2, ST13, CBX3, TBKBP1, PDIA3, MRPL45, TUBB8, PSMA2, TUBB, MRPL53, DMAP1, PPP2R2A, SAP30, H2BC21, SF3A2, SMU1, MAEA, THOC2, TMED3, GTF2H5, EIF4E, PDRG1, MORF4L1, EXOSC4, RPL36, HNRNPC, CDC42, RBM8A, COG7, CHAF1B, SMG1, THOC5, XRCC5, VPS72, EIF1, SUZ12, PNN, RUVBL2, SAFB, ATP5IF1, RCOR3, CCT2, TAF6L, RBX1, TUBA4A, COMMD3, PSMB1, SP1, LSM5, MAGOHB, EIF4A1, SEC16A, PSMD2, COG1, PHF5A, GATAD2B, ANAPC7, PPP3R1, ILF3, RPL7, NCAPG, ACTL6A, NUDT21, CHD3, EIF2S3, ACTR2, MED18, MED31, RPL21, PSMC4, BCCIP, MSL1, PRKDC, SEC23A, RPS9, SRP72, ATP5PO, PXN, ATP6V0C, COG3, COG4, CLIP3, ATP6V1A, CLUH, UBQLN2, GNAZ, H4C16, KANSL1, AFF4, LSM4, GNL3L, NAA38, COPE, GTPBP4, MAP2K2, RANBP2, MED29, BCAS2, COPB2, CUL2, WASF2, RPL32, WBP11, EP400, ARID1B, PRKACB, AAAS, MED26, RPN2, TAB2, GTF2F1, PIGS, EXOSC3, TFAM, PRPF31, RFC2, WAPL, ARFGAP3, POLR2C, GNL2, PPWD1, SNX2, PDE6D, TIMM17B, POLR2A, PRKAR1B, SAR1B, RPSA, COPS6, RPA2, STX1A, MYH9, RPL37, ATP6V1E1, CSTF2, ERCC3, MRPL38, EXOSC9, RPS25, RPL23A, CUL1, MRPL33, SRP19, SF3B5, TMED2, RPS27L, EEF1G, MED7, PSMA8, SMARCD1, TAF5L, RANBP9, COPA, EEF1B2, UQCRQ, YWHAQ, MRPS5, MCMBP, NUP188, OGDHL, RNPS1, H2AX, CTBP2, SNRNP200, GTF2H4, PPP2R5B, CSNK2A1, CAPZB, PRKAA2, EIF3G, DDX20, CRNKL1, EXOSC8, RAB8A, SMARCB1, WDR3, AP3S2, INIP, MCM6, PCGF6, ARPC1A, POLR2E, RFC3, DDX3X, MRPL12, PPP3CB, UQCRH, WDR59, WDR26, HSPA5, PQBP1, LSM6, CDK7, LLGL1, NCBP2, RELA, CDK9, SNRPE, TMED5, STK38, RPL17, ANAPC1, H4C13, LARP1, MRPL13, PSMB3, ATP5F1E, NDUFS7, ATP6V1B2, CNOT8, NDUFAF1, GNB4, DPF2, POLR3F, EPRS1, ACTR3B, ARPIN, TPR, RPLP2, PALS1, UBE2R2, CHAF1A, WDR5, PSMC3, SEC31B, PWP2, DAP3, YEATS4, CDK17, CPSF7, SF3B6, PSMD4, TRIM28, POLR1G, MED1, TADA3, AP1S1, SUDS3, H4C3, DARS1, RPL14, PPFIA3, MT-ATP8, ING2, COG6, GNB5, RPLP1, UQCRC2, H4C12, TRRAP, SVIL, RAF1, CAPZA2, CD2AP, EHMT1, EIF3J, SF3B3, M6PR, PSMA1, HNRNPA0, NOSIP, ING4, EXOC6, GNAI2, VAMP3, ARCN1, NCAPD2, BCKDHA, TADA1, PSMA7, MRPS6, DNAAF10, STX1B, ZEB2, EIF2B2, MCM4, TUSC3, RCOR2, ARPC3, PPP2R5E, YWHAZ, SRCAP, TAB1, KANSL3, XPO1, DDX5, POLR3D, CWC22, CDKN1B, MAP3K7, PRPF19, NHP2, ANAPC5, CNOT12, POLR2G, ZMAT2, SNRPB, THOC6, RPL30, MKLN1, STXBP5, RPL13A, INTS5, MRPL28, SAP18, PFN1, MAPK1, HSPA4, DHX9, CTR9, PTK2, CPSF3, TAF9B, CREBBP, TLE1, VPS26A, POLR2D, MRPL49, NUP98, ANAPC4, KIN, TMED10, EIF3A, EIF4G2, PAK3, EIF3I, API5, EIF2B3, PPP1R10, ATP6V1F, PLRG1, CNOT11, POLR3A, UBE3A, MRPS9, HNRNPD, HSP90AB1, ARPC4, KANSL2, CETN2, IK, MRPL27, HTATSF1, NUP50, PSMD1, ATP6V1D, RPS18, RUVBL1, MRPS21, CNOT10, EWSR1, CWC15, TCERG1, NUP210, PPP3CA, AP2M1, RPS6, MED13, BUB3, EMD, PSMC5, DCTN2, PRPF6, THOC7, UBN1, ACTR10, EXOC8, COPB1, MTA3, ATP5MG, HNRNPU, EIF2B4, RPL36A, TRAPPC8, UCHL5, BRMS1L, CACTIN, NPM1, MRPL3, NOTCH1, SRC, ACTR3, KARS1, PAK1, DNAJA2, ENY2, GPS1, ARPC5, PDHX, XRN1, PFDN6, VPS33A, SAR1A, ATP5PD, PSMA5, MRPL32, RPS16, INTS6, EXOSC5, DHX16, STX18, SUGT1, AIMP1, ASH2L, SMC4, EIF1B, ARMC8, PHC2, PRKAR2A, CHMP7, MCM2, MRPS16, MSL3, DAZAP1, COG5, MTF2, VAMP4, TAB3, RAB8B, RPL23, MTA1, PSMD14, TAF10, TJP1, RPL3, SNRPG, ACTR8, FRG1, CHMP6, PHAX, ACIN1, ATP6V1G1, RPS28, AP1M1, EIF2B5, COG2, TUBAL3, PSMB2, MRE11, INPP5K, ADRM1, MSL2, RPS3A, RFC4, GTF2I, DKC1, TUBB4B, SRRM1, TBP, PDS5B, GNB2, LEO1, MT-ATP6, NUP155, ERC2, SNRPN, CLTC, TRAPPC2, H2BC9, EIF4G1, RPS26, DNAJA1, COPS8, MED6, MAX, ACTR1B, CBX8, DPF3, HDGFL2, IARS1, ACTG1, KIF4A, DIDO1, NUP62, NUP35, RPS3, RBM5, DDOST, EIF2B1, ERH, MRPS7, STXBP5L, TOP2A, PRKACA, RPL39, RAE1, AP1G2, ATP6V0A1, UQCRB, TRAPPC3, SMARCA2, CBX5, CDK14, HIRA, NASP, PPIL2, SMC2, PFDN4, RFC5, SIKE1, CPSF6, GTF2H2, RPL7L1, GPAA1, RAN, AP2A1, SPCS1, ARPC5L, BRK1, SRP54, CHMP2A, RPL10, TLN1, MRPL2, HNRNPA1, EXOC7, PIGU, SUPT6H, RPS23, RALBP1, INTS4, PPP2CB, XRN2, PRMT1, MED4, PPIL3, EZH2, PPME1, NUP85, LUC7L, VPS35, GATAD2A, PSMA3, RPLP0, DDX39B, AP3B2, PRP4K, PRPF3, EIF3B, TRAPPC10, TXNL4A, SLC27A3, FBL, PSMC2, TBL3, ILF2, PSMB4, XAB2, AP3S1, BRAF, CNOT7, CCT8, VPS39, PRMT5, PBRM1, NUP107, EFTUD2, IPO4, RPL27A, EIF4A2

Column: LSA-2022-01397_TableS2.xlsx-Tissues_-_Transcriptome-subunit
Genes (2082): H2AC18, AP3B2, GATAD2B, RAD51, GPS2, PIK3R1, EED, EXOC2, NOLC1, FANCC, MRPL41, TUBB2A, PKD1, HCFC2, CNOT6L, CECR2, MAGED1, PHF20, NUCLEOLIN, VAV1, SF3B6, XRN1, COMMD3, TXNL4A, MALT1, PSMD4, HORMAD1, POLR3E, BMI1, DDOST, ARPC5, GTF3C4, DNAJA4, RPL26L1, COX6B2, RANBP9, H2BC21, POLR2A, DDX21, YWHAZ, HSPA1A, RRP7A, MOB3A, CBX8, FANCL, SMARCA4, NDC80, MSI2, KAT2A, RPL30, RPS13, DERL1, RNF103-CHMP3, SYVN1, PPP1R3C, MYSM1, BLOC1S5, MSH2, GID8, MTF2, TANK, SYCP1, RBL1, CNOT2, UQCRFS1, TOMM22, GPAA1, CD2BP2, JARID2, VAMP1, MED11, EXOC6B, BUB1B, ATP6V1E1, PSMB5, MRPL36, TADA2A, CUL5, CDK8, ACTA1, SNAPC5, XRCC5, SRP19, C22orf39, WDR75, MSL2, H3C6, CHRAC1, RANBP10, DDX41, HCFC1, HEXIM2, PRPF38A, TARDBP, MCM4, ERCC3, UTP18, LCP2, COPS5, POLB, BCAS2, ATP5F1A, GPS1, POLR1E, MAX, RECQL, ROCK1, NACA2, WDR12, BRMS1, NABP2, PFDN6, PSMB2, HNRNPUL1, LMO2, TOMM20, TCF4, VTI1B, DPF2, GNAT2, PRKX, TERF2IP, HDAC1, SNRPF, MYL12A, NHP2, ATAD3A, MAP3K8, TAF9, UBC, INTS6L, RPS4X, PPP1R3A, PHC1, CALML4, NKX3-1, TAF1, AP1S2, SPCS1, RAD51B, EIF3I, CBX4, TUBE1, MED1, DAXX, BTRC, DLD, CDC23, FLNA, ATP5F1C, CCNC, MRPL2, ACTR6, SOS2, NCOR2, PARP2, MAGEB1, PSMB3, CENPN, CTAG1A, UQCRC2, TAF9B, ERLEC1, SYK, HDAC3, KDM1A, STRAP, VPS26B, DCP2, DDX10, LMO4, DCTN2, SMARCA2, PAK3, RFC5, MIS12, CXXC1, HSPA9, RNF7, RBM8A, TMED4, WDR3, NUP155, CCNB2, TERF2, CTDP1, DMAP1, MRPL4, NUMB, RPL21, POLR1G, H2BC1, SMARCD2, INTS6, RBP2, TSEN34, TUBA4A, TLE3, CCNH, SNAPIN, MRPS6, RAD21L1, STX4, TADA2B, BTF3L4, HNRNPH1, RPL4, LSM4, CDK11A, ATP5F1D, EIF2S3, SAP130, FAM32A, SMARCA5, HIRA, BSG, WDR36, KLHL8, HSPA5, NOP10, TCEA1, ACTG1, SF3A1, ATP5MG, FBXW7, EIF3CL, TCIRG1, CDC34, PRMT5, ELP2, NCAPD3, PCGF6, SLA2, GRAP, MRPL54, HNRNPM, RPL26, CD9, L3MBTL1, NDC1, DMPK, MRPL10, PPP6R2, MT-ND1, TLE1, TUBA3E, NDUFS3, PDIA3, TAF3, DKC1, PPP6C, RPL23, PIGQ, ZNF217, MARK2, RPL37A, EEF1A2, RECQL5, CPSF1, ACTL6B, CDC42BPA, SEC11C, THRA, COPS4, CWC15, CLUH, FRG1, UBL5, NFKB2, AP3M1, NUP214, EXOSC7, SKIC8, GLG1, HIPK2, PRKCSH, SETDB1, SNRPN, MOV10, VPS29, CHMP4C, RPL12, MCM6, SNX1, LAPTM5, MORF4L2, LSM5, EIF4E, MLIP, MRPS35, MRPL11, PSMC4, BPTF, BRCC3, UTP4, H2BC14, CALM3, YWHAE, ATP6V1A, MOB1A, CDK2, EHMT1, HLTF, E2F6, CHEK2, PPIL2, TIMM44, EP400, EIF6, AFF4, RRAGB, H2BC9, MPP3, ARFGAP3, XRCC3, HMGB2, RPL17-C18orf32, VCP, LARP1, BLOC1S2, INTS12, RBM23, EIF2B4, ARPC1A, H4C12, CSNK2A2, SRRM2, HSP90AB1, AURKB, BUB3, EIF2S2, CNOT7, ZFYVE21, TUBB6, YAF2, KDM6A, SUGT1, TAF11, CSTF2, ATAD3B, GTF2E1, KANSL3, TCP1, UPF2, COG6, AP3S1, SOCS3, MED7, TP53, POLE3, OGDH, EAF1, TRRAP, COPZ1, CNOT11, CCT6A, PIGH, NCBP2, AEBP2, PMS2, SPCS3, EIF3L, PDP2, NAA50, HSP90B1, STAG1, TSEN2, MAGEA9, C9orf78, TFDP1, NCSTN, RPS14, VAMP3, RPL7L1, ASF1B, ATP6V0A2, NDUFA1, HSPA2, MAP3K19, TAF12, ATP6V1E2, POLR2I, XRN2, CEP131, POLR1C, RPS5, MPHOSPH6, REL, RPS25, VPS16, DDX5, RAN, SETD1A, DICER1, SMC3, NLK, SEC24C, ACIN1, PRPF8, EEF1A1, GANAB, MAPK3, TOMM7, ACD, CREB5, NCOA6, H2BC17, DYNC1I1, GRPEL1, SMARCD3, UQCRQ, PRKAG3, MAPK6, ARF4, LTV1, TUSC3, SGCE, ARFGAP2, TUBA1C, RPL18, PPP1R3B, MRPL3, AIMP1, PSMA3, TBL3, RBM25, PDE6D, XRCC6, SAP30L, COX5B, ZBTB8A, SART3, SLC27A2, RPL10, KPNA2, RABGAP1L, BATF, GTF3C1, KMT2D, SUZ12, ESR1, RPS18, UBA52, CPSF7, CNOT6, POLR2C, ARCN1, BOLA2B, MED15, TUBG1, SEC23A, SFPQ, RPS24, WRN, DDX17, NUP133, RPL22L1, SNRPD3, MAGEA6, ACTG2, STPG4, MRPL1, EIF4G3, KMT2B, COG3, LIG3, DDX3X, RPL19, VPS11, MRPS23, SEC23B, CDC5L, MAGEA8, DDX39A, LLGL2, RGPD5, CDK5, MRPL23, EXOSC1, CLIP3, USP28, DNAAF10, HAT1, BAHD1, MED14, SNRPE, SAC3D1, PALS1, MEPCE, MAGEE2, RABEPK, RPRD1A, MED13, CREBBP, ARPIN-AP3S2, WDR77, CCNB1, MYBBP1A, DYNC1H1, CBX2, MCM3, UQCRB, DLAT, RUVBL2, NUP54, EWSR1, MAGEB10, RPS23, AHR, RPL3, CCNT1, E2F5, MRPL43, THOC2, PSMD8, RBL2, U2AF2, AIMP2, TAF7, PRKACA, POLR1B, GNAZ, GSPT1, EIF4A1, FANCM, MAGEA12, CBX6, WDR82, AP2A1, TOP3A, NCAPH2, CDC42BPG, SEC31A, TFAM, BLOC1S6, CHMP7, ISY1-RAB43, CENPO, HNRNPA1, SAR1B, MRPL15, ORC6, DPF3, NSMCE2, FANCG, EP300, CHD3, GLE1, FBXL14, MAGEE1, H2AJ, TRAF6, BAZ1B, RSL24D1, PRKAR2A, ATP6V1H, RPS29, RPRD2, ARPC4-TTLL3, VAMP2, MAPK7, UPF3B, CHMP3, MRPL45, MAGEB2, SPTAN1, ATP6V1B2, GEMIN7, ACTN1, PTPN11, MRPL40, WDFY1, AP1M2, STK26, TINF2, NUP98, SMC5, UCHL5, MED24, PSMA8, RAE1, WAS, GTF2H2, COPE, HSPA1L, SUPT3H, RELB, HMG20A, YEATS4, DDX50, ELP5, SAFB2, ST13, ARMC8, ITGB3, POLR2L, H2BC18, DDX20, RPL35, ARL17A, BARD1, STT3B, PSMA1, EFTUD2, IARS1, COP1, WDR83, PAK1, KANSL2, H2AC7, PRP4K, INO80C, KAT8, MT-CO2, MCM7, BLOC1S1, RPS28, PSMC6, POTEF, PRKAG1, ATP5IF1, PPP2R5C, COG8, EIF5, H3C1, PCID2, MRPS9, MOB3C, PFDN5, SPEF2, ILF2, HDAC2, PPIL3, LLGL1, MT-ATP6, MT-ATP8, PPP1CB, RFC3, SMG1, CDK19, CNOT1, RYBP, MRPL38, MED20, DDB1, GEMIN6, ZRANB2, NUP50, SNRNP200, PIGC, EIF2B3, CITED1, RCOR3, SIN3B, MED8, ERH, TADA3, PHC2, CBX3, HGS, COX6B1, KIN, ENY2, PPP4C, ELP4, ETF1, ZNF662, STX16, MTOR, MOB1B, DDX53, CD2AP, AURKA, SNAPC1, NXF1, DHTKD1, CDC27, PSEN1, SH3KBP1, TBPL1, RPS15A, GTF3C3, MRPL21, LIN52, NIN, VPS26A, ERCC6, NEIL2, POLK, MGA, CRCP, UTY, ZMYM3, PALB2, IKBKB, PPP2CB, MRPL16, GTF2H2C, PSMD13, H3C10, SLC27A6, RBBP8, GEMIN5, LEO1, TAF5, PPFIA3, MRPS10, FOXK2, PSMB1, MBD2, CCT4, GADD45A, CLTC, RPS17, SF3B4, POU2F2, RPP21, EIF4A2, ARHGAP17, MMS22L, CDC73, TMEM258, LAT, ISY1, CALML3, MRPL13, SMN1, HPS3, EAF2, RPRD1B, CRNKL1, ZRANB3, BATF3, ERC2, HEXIM1, TIMM17A, RPS26, DDX43, SAMD13, EXOC5, DNMT1, PDHA1, RPA3, SMARCC2, INIP, CSTF1, NAIP, CCNE2, GP1BA, FIP1L1, SEH1L, GTF2H4, MOB3B, EIF1B, MORF4L1, POLR3H, SNAPC4, SMARCD1, RALBP1, EXOC3, RPL36A, EEF1D, DAD1, GNAI2, INCENP, CDK14, TRAPPC4, GTF2H3, RPN1, SHROOM2, SAP30, EXOSC10, PSIP1, PATJ, PSENEN, TNIP2, RAB8B, STK25, PRKDC, DCAF10, ATP6V1G3, EIF3B, H3C3, NACA, RING1, DNAH8, PRKAR1B, BNIP1, ASB2, PIGS, KANSL1, SLA, GTF2IRD1, COX6A1, ZNF830, OGT, TMED6, ACTR8, YPEL5, SMC1B, OGDHL, TRIR, MYH9, TCERG1, MAGEH1, TOMM40L, YWHAB, MED31, USE1, MAPK4, THRAP3, VPS39, H2AX, NABP1, AP3S2, EEF1G, USP7, NUP107, RELA, UTRN, LAGE3, NCOA2, AAAS, XPO1, RAB13, BCOR, PARP1, POLI, H4C16, POLR3C, WDFY2, DERL3, UBE2R2, RNF2, WAPL, ARF5, MAGEC2, MKLN1, PPP2R2A, SEPTIN7, POLD4, NINL, GTF2B, UTP6, ING3, LIN54, PDRG1, RBFOX1, STX1A, BANF1, VPS33B, CCND3, BCAR1, PIGT, PSMB6, ELP3, GAPDH, EIF2B2, RPS3, NAA11, AURKC, NCAPG2, PYM1, AP3D1, SEC31B, NUP85, RO60, IQGAP1, TLE4, CSNK2A1, ING4, GPATCH1, PTK2, WDR47, DEK, GNAO1, SEPTIN9, ING5, SF3B1, POP4, REPS2, BRCA1, COPS2, DHX16, SUPT6H, STX3, SMC6, HIF1A, H2AC25, CHAF1A, RBM5, LUC7L, RPL6, KLHDC10, EXOC8, DLST, TLE6, RPS16, POLR3G, SEL1L2, TRAPPC1, DAP3, SRP54, TIMM50, ANAPC5, AQR, PTGS2, EEF1B2, PPP2R5D, TUBG2, MRPL17, BAZ1A, NAT10, GEMIN4, BRD1, GNAI3, SMARCC1, WDR5, EIF3G, IKBKG, BRCA2, DXO, COPG1, CBX5, TBL1XR1, SRP14, EPRS1, PPIH, SEL1L3, TSEN54, POLH, COX5A, NUP160, DNAL4, RPL39L, SF3A3, NUP43, CTAG1B, DYNC2H1, RPS21, COPZ2, DPY30, RPP30, RUVBL1, TAF6L, SLC27A5, CHMP2A, UBQLN1, ECPAS, TIMM21, MRPS14, HNRNPF, TUBB4A, SLC27A1, MAP3K5, MAPK1, RPL27A, H2BC11, RPL39, NUP62, MLLT3, NME5, ARPC5L, EXOSC8, RINT1, H3C13, STK24, TUBA3C, SUPT16H, INPP5K, LSM8, PHC3, RPS27, PSMA6, MAGEA4, ATP6V1F, VPS41, MED17, PSMB8, PAM16, U2AF1, PAK6, RBBP7, PTPRB, CTAG2, ABI1, BRPF1, SNAPC2, PSMD14, MLLT1, JADE3, TBL1Y, PRPF6, CDK3, TONSL, CAPRIN1, REV1, MTA2, PBRM1, SNRPG, PAGR1, PCNA, ATP5F1E, TAF5L, TUBA1B, ANAPC16, HNRNPC, TOMM40, CALR, FBXL2, WDR5B, TRAPPC5, ZNF547, ORC4, PXN, CUL2, MCRS1, ATP6V1B1, CYFIP1, SEPTIN8, ING2, COPS3, MAD2L1, CHMP6, SMC4, RPS8, SKP1, TRA2B, RPL11, ARPC1B, WIPF1, DCAF5, JADE2, ALYREF, RPL15, CDK17, H3-3B, BRAF, DDX39B, STX18, H2BC12, PDP1, NUP93, UPF3A, SUPT7L, SMAD3, NUF2, ARF1, INO80D, PSMD1, HSPA6, POP5, ATP6V0D2, TICAM2, DYNLL1, TUBB2B, TUBA3D, CPSF6, CSTF2T, RPLP0, POLE, H2AC11, TIMM23, PRPF19, TERF1, EMD, GRAPL, MRPL12, MAGT1, RABGAP1, NUP205, COPB1, MCM5, SNAPC3, ADRM1, MRPS21, PPP2R1B, TRAPPC3L, ZWINT, ELOC, STAM2, ITGB3BP, ORC5, PSMD11, GADD45B, PPP2R5A, RPL10L, PSMD3, CETN2, ILF3, INTS15, HEATR1, CCT8, SF3B3, STK38, VTI1A, CBX7, OSGEP, COPS8, ZEB1, POM121C, PPP2R1A, CDKN1B, FAAP100, SNRPD2, TUBA8, GNL3L, TMED3, PQBP1, HNRNPA3, POTEJ, ATP5PD, MED16, BCKDK, TBC1D24, DNAJC19, AMOT, TUBB4B, COPS6, PLRG1, STX11, PTBP1, KPNB1, NCAPG, AP2M1, CHAF1B, SNRNP70, SSRP1, MRPS2, ANKRD28, PSMD7, ZNFX1, HORMAD2, ANKRD55, CPSF4, EXOSC4, POLE4, CDK18, NCBP1, MAP2K5, MRPL22, SMC2, ORC2, HDAC6, EDC3, TSEN15, CAB39, LSM6, PSMB9, PSMA5, TAF15, MRGBP, PRKACB, KMT2C, PRKACG, PSMD2, MRPL27, MAGEA9B, INTS10, CHMP4B, PAXIP1, JAK1, BOLA2, NOS3, CTNNBL1, CETN3, BTAF1, ARID4A, PPP1CC, NXT1, CKS1B, LSM11, SLIT2, PPIG, DRC8, TRAF2, MNAT1, EXOC7, PEDS1, SYF2, GNB4, POLD3, NUP37, CDYL, ITGA2B, NSMCE4A, ERBIN, POLR3A, ARPC4, MYO1E, CHMP4A, TPRKB, PPP1R10, PHF21A, MRPS5, NCKAP1, THOC5, INTS1, SMAD9, NSMCE3, PSMD10, EZH2, MRPL47, TMED10, RPL9, CCT5, GTF2H5, ATP5PB, CAPZA2, TRAF7, CWC22, CNOT10, SEC11A, ATP6V0A1, CSN2, CCNA1, LIN37, RMI1, SRP72, EIF1, TBC1D1, TAL1, PPP3R2, PDS5A, RPL36, PSMD5, RAD51C, PEDS1-UBE2V1, CCT7, ITSN2, BRK1, DHX9, PSMB10, RAB8A, TBC1D4, CAB39L, PMF1, MBD3, CKM, MCMBP, RALY, NDN, BUB1, SINHCAF, UQCR10, MED28, FBXL20, RRAGC, WBP11, YWHAG, HDGF, POTEI, INTS3, NKX3-2, RREB1, FBXL15, RPA1, NACAD, HNRNPA0, ARL17B, SEC13, SEL1L, MRPL33, PLCG1, NUP35, PSMC5, ERCC2, SMARCAL1, STAG2, PCGF5, IL6ST, ATP5MC3, TAF4B, ANAPC4, ATP6V1G2, AZI2, LSM3, HNRNPA2B1, RPS4Y2, MIF4GD, MED30, CCAR1, RBM39, PHF1, RNPS1, TAB2, NDUFAF1, MRPL49, HSPB1, HTATSF1, CAV1, VPS35, BCCIP, RPA2, POLR2G, PRKAG2, TP53RK, MFHAS1, CNOT4, SCRT1, BATF2, ATP6V1G1, MXI1, THOC6, NDUFA9, SNRPA1, CD47, ZMAT2, AP2A2, PRPF31, GTF3C2, NDUFB6, SNRPD1, NCOA3, PSMA7, COG4, LAMA5, RPS2, CDC20B, NCAPH, SPCS2, PIN1, ARID4B, TRAPPC3, MAGEA10, MAGEF1, AP2B1, NAA10, TRIB3, PCGF3, GRAP2, MSL1, TRIM33, DARS1, DHX15, CALM1, PSMD6, SEC16A, SNX2, UQCRHL, RPS12, PHF10, PSMC2, XRCC1, EXOSC9, SNAP25, INTS5, H3C4, ARPC3, LSM7, PIGU, PPP2R5B, CENPQ, PRKAR1A, MRPS25, PSMB4, DAZAP1, PI4KA, STX6, POLR3B, RBX1, CIT, PSMB7, RAD50, UBN1, PSMD9, ELP1, SUDS3, CDK16, HSPA4, COX4I1, RPSA, BTF3, GTF2F1, STX2, STEEP1, XAB2, MRPL28, PAK2, CPSF3, TUBB1, DOT1L, ACTA2, MAGEA3, NAA38, ATRX, INO80E, SLTM, POLR1D, NAA15, MRPS11, RPL18A, SIN3A, HDGFL1, PCF11, INTS13, KDM7A, CENPT, H3-5, USP14, RCOR1, SKP2, M6PR, SMN2, TLN1, GADD45G, CAPZA1, H2AC19, WDR26, ATP5PO, DET1, YWHAQ, ACTL6A, PDHA2, NUDT21, POLR2B, TPR, INTS4, ITGB4, DDX6, BRMS1L, RPS4Y1, ARPC2, PRKAB1, EXOC6, RPS27L, MAP3K7, DYNLL2, MYL6, RBBP4, SNX6, CNOT12, RMND5A, H2AC6, STON2, MAGEB6, ATP6V1D, RPS3A, VPS72, UBQLN2, MRE11, SEPTIN11, COG5, PMF1-BGLAP, PDCD4, AUH, KLHDC3, KSR1, TMED9, RPS15, METTL17, PPP2R5E, CENPU, UTP15, GID4, RPL22, CDK7, IPO4, POLR1A, SMARCB1, BRPF3, TADA1, LCOR, WDR24, DPF1, NDUFS7, MAGEB3, LDB1, CNOT9, EHD2, MED29, RPL35A, POLA1, PHF19, WDR31, POLR1F, MAGOHB, CUL4B, SUV39H1, YY1, COX7C, MTA1, RBP1, KAT7, RAF1, TJP1, HSP90AA1, RACK1, CCNA2, MECP2, MAGEA2B, MED21, EIF4A3, MED10, MAD2L2, SRCAP, GNAI1, TIMM23B, SRF, CALM2, SP3, EHMT2, ELL3, SETD1B, RPL17, CBL, GNL3, TOMM70, PPP3R1, RPL8, RPS19, STAT3, LY6G5B, AP3B1, HPS6, TBK1, CCND1, GEMIN2, LRRC57, TOP1, ASH2L, SIKE1, MED23, CNOT8, ARID1B, KLF10, TMED1, TAB3, MT-CO1, STX1B, GANC, MLLT10, VCL, PPP1CA, PSMA2, PRPF40A, AP1G2, ATP6V1C2, KMT2E, UBE3A, RPLP1, TGFBI, KLHDC9, RRAGA, GRPEL2, TRAPPC8, ZMYM2, LSM2, MRPS7, RICTOR, NUP188, HMG20B, ACTN4, COMMD3-BMI1, RPL14, EXOSC2, POLE2, BACH1, GATAD2A, SP1, CDK11B, SLC27A3, PRKAA2, SMC1A, AGO2, ACTR1B, MAGEA11, GJB6, MRPS15, COPA, NUP153, DNAJA2, LARP1B, THOC3, MLST8, ORC3, RANBP2, PDS5B, ACTR3, KIF11, LIN9, PHF5A, ZEB2, CDC40, MAEA, AP1B1, MLLT6, CCT8L2, CCT6B, POLR2D, TOP2A, NCAPD2, RBM10, EIF3A, TAF2, AP1S3, NCOR1, TRAPPC2, PIGA, FOXD2, SNU13, MSL3, GNPTG, REV3L, HNRNPAB, CCT3, PFN1, RPS27A, FKBP5, CUL1, CNTRL, CSTF3, GNB3, NUP210, PRKAA1, SEC24B, MRPL53, ATF7IP, CTBP2, CENPM, TP53BP1, DNAH9, TAF1L, MRPL34, CENPH, RPL37, ATP6V0A4, RPL23A, FANCD2, DSN1, TMED7-TICAM2, PPP2CA, TMED7, AP1M1, SSB, H3-3A, PSMC3, CTR9, CYC1, FOXK1, UQCRC1, POT1, IK, COG2, INO80B, SUMO1, GTF3C5, TAB1, SLC27A4, POTEE, HSPA8, FOXJ1, EPN1, ATP5MC2, MFAP1, STXBP5, MAP2K2, MSH6, LAMA3, COX6A2, GRB2, RSL1D1, POLD1, VAMP4, MED26, BIRC3, ATP6V0D1, AP1G1, RPS11, GAA, NASP, GTPBP4, TUBB, INTS7, MLH1, CSNK2B, STK36, HNRNPDL, CTBP1, HMGB1, CCDC12, PFDN4, EPC2, ARPIN, ECSIT, NFKBIA, IVL, BLOC1S3, MRPS16, PCGF1, YWHAH, IKBKE, MAP2K1, H2BC5, RPL32, CUL4A, PSMA4, TRAPPC6B, H2BC15, VPS18, CASC3, RPL31, MED18, MAML1, PABPC1, CCNT2, HNRNPL, H2AC17, FAM50A, CDKN1A, ZNHIT2, ANAPC2, EIF2B1, GPR21, PGBD3, EZH1, APH1A, TAF8, RB1, TRAPPC10, CDK9, NOL6, RPL5, FANCF, MSI1, RPL10A, MAGEA1, CKB, SAFB, VBP1, ACTR2, PLCE1, FANCE, ATP6V0C, CENPC, KMT2A, RPS6, CCNYL1, CUL3, TOMM20L, ACTR1A, COG1, PPME1, CACTIN, AFF1, STON1, H2AC20, PRPF4, HNRNPK, CHD4, ANAPC7, SF3A2, PSMC1, EXOSC3, FAM50B, MED9, ARF3, MT-CO3, FUS, HNRNPD, PPP3CC, SMARCE1, RGPD8, RPL36AL, RPL7A, H2BC26, MEAF6, API5, ATM, TMED2, FAU, RPL34, H2AC1, SAP18, CWC27, YY2, CNN3, LIG1, CLU, TUBA1A, DIDO1, SF3B2, COPS7A, MED19, GTF2A2, COPS7B, CBX1, DCP1A, EIF4G2, MED25, DNMT3B, ITGB2, STX19, SMARCA1, GTF2A1, ITGA6, ATP6V1C1, SNRPB2, BOP1, TMED5, PIGK, CDC37, BLOC1S4, CEP350, DDX1, PES1, POLR2H, MRPL46, SUGP1, HPS5, ARNT, TAF4, SDE2, UQCRH, SAR1A, CLP1, RPL38, THOC7, NSL1, DHX35, PRKAB2, TUBB3, INTS11, RBBP5, BLM, INTS2, GNB5, MAGEB18, MRPS17, PSMD12, HNRNPU, MRPL44, STON1-GTF2A1L, H2AC8, MT-CYB, ATP5F1B, SVIL, SF1, TESC, SEC24A, G3BP1, RPL7, TM9SF1, GEMIN8, PHAX, NOTCH1, RFC2, NFRKB, CACNA1B, WASF2, COPB2, INTS9, MC1R, EIF4G1, CCNE1, NFKB1, POP1, RBPJ, COG7, PRMT1, RPS7, SMU1, ACTR3C, BCKDHA, EVI5L, FBL, ING1, KIF4A, VAMP8, STXBP5L, NMI, AK6, JUP, BIRC2, DTNBP1, NELFCD, PPP3CB, CCNB3, KDM2B, TUBAL3, ACTC1, EIF2B5, STAM, GSPT2, CDK1, LARS1, RPL29, MAP3K3, RNF113A, URI1, MAGEB17, NOSIP, MED6, DRAP1, PDHB, ATP6V0B, H2BC12L, UXT, NUP88, CHUK, PPWD1, CDC16, DERL2, ARID1A, ERGIC3, LAMC1, PCGF2, RPS9, ANAPC1, GTF2H1, NAA16, KAT5, KARS1, PDHX, EDC4, POLD2, INO80, PPP6R1, SRRM1, RGPD6, TAF10, CTNNB1, STK38L, PWP2, POLR2E, MAML2, PPP3CA, CITED2, TIMM17B, MAST4, ELOB, DTL, CABIN1, RAD21, ACSL3, STT3A, MRPS18C, CPSF2, ZNHIT1, SELENOS, ACTR3B, FANCA, RAD51D, MAPKAP1, ANKRD2, SUPT5H, MED27, SEC16B, UPF1, CDC20, PAAF1, BBX, ANKRD23, DNAJA1, VPS33A, PRPF3, MBD5, HSPA13, CITED4, MOB2, BIRC7, ACTR5, UBB, HNRNPA1L2, POLR3F, ACTB, SMAD4, PCSK4, MAP3K15, RPL24, RPS10, RPLP2, PAF1, KDM6B, EIF3J, GNL2, AP1S1, MTA3, TLE2, POLR3D, TRIM28, EIF2S1, RARS1, NDUFA6, DAG1, ELOA, ATP5MC1, PFDN2, RCOR2, RPL27, RASSF1, CDK15, EPC1, WDR59, INTS8, TAF6, PIGP, ACSL4, PRKAR2B, RRAGD, RPL13, GTF2I, SF3B5, NBN, BABAM2, SRC, POU2F1, TMEM265, KAT2B, EXOC4, UBE2V1, CAPZB, MCM2, RPS20, TBP, MRPL32, MDC1, PFDN1, COPG2, ASF1A, PPP1R3D, CENPL, SRP68, NFKBIB, CENPK, CDC42, LAMB1, ANAPC10, MED4, RPS10-NUDT3, CENPP, EXOSC6, APC, BCL10, PDK3, SNAP23, RPL13A, NSMCE1, CCNY, EVI5, SNRNP40, CDH1, RAB10, JADE1, TBKBP1, COX4I2, TFPT, HNRNPR, RFC1, RPL3L, MCM3AP, EXOSC5, SNRPB, ACTR10, MAGEA2, PDXK, CNOT3, LMO7, CCT2, EIF3C, CENPS-CORT, DNAJC15, TBL1X, NPM1, DDX23, PNN, TLR1, RPN2, E2F4, TDRD3, AMN1, TARBP2, ELL, STK40, TRAPPC6A, MAGOH, GNB2, TCF3, GNB1, CSNK2A3, RFC4, C1QBP
